Paper: PMC3976694
Source: Rummagene, which extracts columns of genes from supplementary tables. Genes are given as human symbols even where the study used another organism, and not in the table's order.

Column: v1.xml-Table_2-Gene
Genes (31): ATMIN BRCA2 CCDC170 CCDC38 CCDC88C CHD9 EDEM1 EFEMP2 FBH1 FGD6 HAL ISYNA1 KLHL26 MAP1S MAP3K1 MUS81 MYO9B PAX9 PLK2 RNASEH2C RPGRIP1L RTKN2 SACK1F SIPA1 SRRM5 SYNE1 TACC2 TRIP13 USHBP1 VTI1A ZNF221

Column: v1.xml-Table_3-Genes
Genes (7): EFEMP2 FBH1 KLHL26 OR2A12 RNASEH2C TRIP13 VTI1A
